Paper: PMC12446875
Source: Rummagene, which extracts columns of genes from supplementary tables. Genes are given as human symbols even where the study used another organism, and not in the table's order.

Column: CTM2-15-e70466.nxml-TABLE_2-Gene; CTM2-15-e70466-s001.xlsx-SupplTable2_DGE_results-Unnamed_0; CTM2-15-e70466-s001.xlsx-SupplTable3_DTE_results-Unnamed_1; CTM2-15-e70466-s001.xlsx-SupplTable4_DGE_cocaine-Unnamed_0; CTM2-15-e70466-s001.xlsx-SupplTable5_DTE_cocaine-Unnamed_1
Genes (17): CD44 CX3CR1 EPSTI1 IFI44L IFIT3 IFITM1 MX1 NLRC5 PARP9 PLSCR1 RASSF3 RIN2 RSAD2 TAP1 TAP2 TNF TNIP3

Column: CTM2-15-e70466-s001.xlsx-SupplTable7_Coexpression-gene
Genes (268): ABCA1 ACKR3 ADAR ATF3 ATP2B1 B2M B4GALT1 B4GALT5 BATF2 BCL2A1 BCL3 BCL6 BHLHE40 BIRC2 BIRC3 BST2 BTG1 BTG2 BTG3 C1S CASP1 CASP8 CCL2 CCL4 CCL5 CCND1 CCNL1 CCRL2 CD44 CD47 CD69 CD74 CD80 CD83 CDKN1A CEBPB CEBPD CFLAR CLCF1 CMPK2 CMTR1 CNP CSF1 CXCL1 CXCL10 CXCL6 DDX60 DENND5A DHX58 DNAJB4 DRAM1 DUSP1 DUSP2 DUSP4 DUSP5 EDN1 EFNA1 EGR1 EGR2 EGR3 EHD1 EIF1 EIF2AK2 ELF1 ETS2 F2RL1 FOS FOSB FOSL1 FOSL2 FUT4 G0S2 GADD45A GADD45B GBP2 GBP4 GCH1 GFPT2 GMPR GPR183 HBEGF HELZ2 HERC6 HES1 HLA-A HLA-B HLA-C HLA-E HLA-F HLA-G ICAM1 ICOSLG ID2 IER2 IER3 IER5 IFI27 IFI30 IFI35 IFI44 IFIH1 IFIT2 IFITM2 IFITM3 IFNGR2 IL12B IL15 IL15RA IL18 IL1B IL23A IL4R IL6ST IL7 IL7R INHBA IRF1 IRF2 IRF7 IRF9 IRS2 ISG15 ISG20 JAG1 JUN JUNB KDM6B KLF10 KLF2 KLF4 KLF6 KLF9 KYNU LAMB3 LAMP3 LAP3 LDLR LGALS3BP LIF LITAF LPAR6 LY6E MAFF MAP2K3 MAP3K8 MARCKS MCL1 MOV10 MSC MVB12A MXD1 MYC NAMPT NCOA7 NFAT5 NFE2L2 NFIL3 NFKB1 NFKB2 NFKBIA NFKBIE NINJ1 NMI NR4A1 NR4A2 NUB1 OAS1 OASL OGFR OLR1 PANX1 PARP12 PARP14 PDE4B PDLIM5 PER1 PFKFB3 PHLDA1 PHLDA2 PLAU PLAUR PLEK PLK2 PLPP3 PMEPA1 PNPT1 PNRC1 PPP1R15A PROCR PSMA3 PSMB8 PSMB9 PSME1 PSME2 PTGER4 PTGS2 PTPRE PTX3 RCAN1 REL RELA RELB RHOB RIPK2 RNF19B RNF31 RTP4 SAMD9 SAMD9L SAT1 SDC4 SELL SERPINB2 SERPINB8 SERPINE1 SGK1 SIK1 SLC16A6 SLC25A28 SLC2A3 SLC2A6 SMAD3 SNN SOCS3 SOD2 SP110 SPHK1 SPSB1 SQSTM1 STAT2 STAT5A TANK TAP1 TDRD7 TGIF1 TIPARP TLR2 TMEM140 TNC TNF TNFAIP2 TNFAIP3 TNFAIP6 TNFAIP8 TNFRSF9 TNFSF9 TNIP1 TNIP2 TRAF1 TRAFD1 TRIB1 TRIM14 TRIM21 TRIM25 TRIM26 TRIM5 TRIP10 TSC22D1 TUBB2A TXNIP UBA7 UBE2L6 USP18 VEGFA YRDC ZBTB10 ZC3H12A ZFP36
